Source: Rummagene, which extracts columns of genes from supplementary tables. Genes are given as human symbols even where the study used another organism, and not in the table's order.

Genes (5): ZNF626, ZNF860, MAMLD1, PRDM9, TFB2M
Column: Data_Sheet_1.xlsx-Supplementary_Table_3-Gene_Ensembl_ID; Data_Sheet_1.xlsx-Supplementary_Table_3-Gene_name
Caption: Click here for additional data file

Paper: PMC8166252
